Paper: PMC11469951
Source: Rummagene, which extracts columns of genes from supplementary tables. Genes are given as human symbols even where the study used another organism, and not in the table's order.

Column: CTM2-14-e70056-s001.docx-0-Table_S1_Univariate_analysis_for_disease-free_survival_using_the_study_cohort_N_226; CTM2-14-e70056-s001.docx-1-Table_S2_Univariate_analysis_for_overall_survival_using_the_study_cohort_N_226
Genes (13): ALK, BRAF, EGFR, ERBB2, GNAS, KRAS, LRP1B, MED12, PIK3CA, PKHD1, PLCB4, RB1, TP53
